Paper: PMC6753218
Source: Rummagene, which extracts columns of genes from supplementary tables. Genes are given as human symbols even where the study used another organism, and not in the table's order.

Column: fneur-10-00988.nxml--Gene
Caption: 78 or a previously reported pathogenic variant (Case 57), which could suggest incomplete penetrance. **Table 1**  Profile of 49 pathogenic or likely pathogenic sequence variantsARHGEF9ATP1A2ATP1A3GABRA1GABRB3GLRA1HCN1KCNA2KCNQ2KCNQ3PCDH19PRRT2SCN1ASCN1BSCN2ASCN8ASLC2A1STXBP1SYNGAP1
Genes (19): ARHGEF9, ATP1A2, ATP1A3, GABRA1, GABRB3, GLRA1, HCN1, KCNA2, KCNQ2, KCNQ3, PCDH19, PRRT2, SCN1A, SCN1B, SCN2A, SCN8A, SLC2A1, STXBP1, SYNGAP1

Column: Table_2.XLSX-TableS2-Table_S2_Gene_list_included_in_each_epilepsy_gene_panel
Caption: with the second kit (119 genes), and 20 (127 genes) with the third kit (**Table S2**)  Click here for additional data file
Genes (79): ABAT, ALDH7A1, ARHGEF9, ARX, ATP1A2, ATP1A3, ATP6AP2, CACNA1A, CACNA2D2, CACNB4, CDKL5, CHD2, CHRNA2, CHRNA4, CHRNA7, CHRNB2, CLCN2, CLN3, CNTNAP2, CREBBP, CSTB, DEPDC5, DHCR7, EPM2A, FOXG1, GABRA1, GABRB3, GABRD, GABRG2, GLRA1, GLRB, GRIN2A, GRIN2B, HNRNPU, KCNA2, KCNJ11, KCNJ6, KCNMA1, KCNQ2, KCNQ3, KCNT1, LGI1, MAGI2, MBD5, MECP2, MEF2C, NDUFA1, NHLRC1, NRXN1, PCDH19, PLCB1, PNKP, PNPO, POLG, PPT1, PRICKLE1, PRICKLE2, PRRT2, SCN1A, SCN1B, SCN2A, SCN8A, SCN9A, SLC25A22, SLC2A1, SLC6A5, SLC9A6, SPTAN1, SRPX2, STXBP1, SYN1, SYNGAP1, SZT2, TBC1D24, TCF4, TNK2, TPP1, UBE3A, ZEB2

Column: Table_2.XLSX-TableS2-Unnamed_1
Caption: with the second kit (119 genes), and 20 (127 genes) with the third kit (**Table S2**)  Click here for additional data file
Genes (118): AARS1, ABAT, ALDH7A1, ALG13, ARHGEF9, ARX, ATP1A2, ATP1A3, ATP6AP2, CACNA1A, CACNA2D2, CACNB4, CARS2, CDKL5, CHD2, CHRNA2, CHRNA4, CHRNA7, CHRNB2, CLCN2, CLN3, CNTNAP2, CSTB, DEPDC5, DHCR7, DNM1, DOCK7, EEF1A2, EPM2A, FARS2, FLNA, FOXG1, GABRA1, GABRB3, GABRD, GABRG2, GLI3, GLRA1, GLRB, GNAO1, GRIN1, GRIN2A, GRIN2B, HCN1, HNRNPU, IQSEC2, KCNA2, KCNB1, KCNC1, KCNH5, KCNJ11, KCNJ6, KCNMA1, KCNQ2, KCNQ3, KCNT1, KMT2A, LGI1, MAGI2, MBD5, MECP2, MEF2C, MTOR, NARS2, NDP, NDUFA1, NECAP1, NEDD4L, NHLRC1, NPRL2, NPRL3, NRXN1, PCDH19, PIGA, PIGO, PIGQ, PLCB1, PNKP, PNPO, POLG, PPT1, PRICKLE1, PRICKLE2, PRRT2, PTEN, SCN1A, SCN1B, SCN2A, SCN8A, SETBP1, SIK1, SLC12A5, SLC13A5, SLC1A2, SLC25A22, SLC2A1, SLC35A2, SLC6A1, SLC6A5, SLC9A6, SNAP25, SPTAN1, SRPX2, ST3GAL3, STX1B, STXBP1, SYN1, SYNGAP1, SZT2, TARS2, TBC1D24, TCF4, TNK2, TPP1, UBE3A, VARS2, WWOX, ZEB2

Column: Table_2.XLSX-TableS2-Unnamed_2
Caption: with the second kit (119 genes), and 20 (127 genes) with the third kit (**Table S2**)  Click here for additional data file
Genes (126): AARS1, ABAT, ALDH7A1, ALG13, ANKRD11, AP4B1, ARHGEF9, ARX, ATP1A2, ATP1A3, ATP6AP2, CACNA1A, CACNA2D2, CACNB4, CARS2, CDKL5, CHD2, CHRNA2, CHRNA4, CHRNA7, CHRNB2, CLCN2, CLN3, CNTNAP2, COQ4, CSTB, DEPDC5, DHCR7, DNM1, DOCK7, EEF1A2, EPM2A, FARS2, FLNA, FOXG1, GABRA1, GABRB3, GABRD, GABRG2, GLI3, GLRA1, GLRB, GNAO1, GRIN1, GRIN2A, GRIN2B, GRIN2D, HCN1, HNRNPU, IQSEC2, KCNA2, KCNB1, KCNC1, KCNH5, KCNJ11, KCNJ6, KCNMA1, KCNQ2, KCNQ3, KCNT1, KMT2A, LGI1, MAGI2, MBD5, MECP2, MEF2C, MTOR, NARS2, NDP, NDUFA1, NECAP1, NEDD4L, NEXMIF, NHLRC1, NPRL2, NPRL3, NRXN1, PCDH19, PIGA, PIGO, PIGQ, PLCB1, PNKP, PNPO, POLG, PPT1, PRICKLE1, PRICKLE2, PRRT2, PTEN, PURA, SCN1A, SCN1B, SCN2A, SCN8A, SETBP1, SIK1, SLC12A5, SLC13A5, SLC1A2, SLC25A22, SLC2A1, SLC35A2, SLC6A1, SLC6A5, SLC9A6, SMC1A, SNAP25, SPTAN1, SRPX2, ST3GAL3, STX1B, STXBP1, SYN1, SYNGAP1, SZT2, TARS2, TBC1D24, TCF4, TNK2, TPP1, UBE3A, VARS2, WDR45, WWOX, ZEB2
